Paper: PMC8142659
Gene lists read by software from the paper's tables and supplementary files (Rummagene). Names were converted to human gene symbols, whatever the organism studied; row order is not kept.

Column: 3da7062c5a2b3cf461823749.xlsx-APMS_DDA_Unthresholded-Prey_Gene
Caption: had a severely reduced interaction with NADPH cytochrome P450 reductase (POR gene) (Figure 5A,B,D, **Table S2**)
Genes (1528): AAMDC, AAMP, AATF, ABCD3, ABCE1, ABCF1, ABCF2, ABRACL, ABT1, ACACA, ACIN1, ACLY, ACP1, ACSL3, ACTB, ACTG1, ADAR, ADI1, ADO, AFG3L2, AGAP3, AGK, AGL, AHCTF1, AHNAK, AIDA, AIFM1, AIP, AK2, ALDH18A1, ALDOA, ALKBH4, ALKBH5, ALYREF, AMMECR1, AMMECR1L, AMOT, ANAPC10, ANXA11, ANXA2, ANXA7, AP3B1, AP3D1, AP3S1, APEX1, APIP, APOBEC3C, ARCN1, ARG1, ARGLU1, ARHGAP19, ARID3A, ARL6IP4, ARL8B, ARPC3, ARRB2, ASPH, ATAD1, ATAD3A, ATAD3B, ATAT1, ATG2B, ATOX1, ATP1A1, ATP2A2, ATP5F1A, ATP5F1B, ATP5F1C, ATP5F1D, ATP5IF1, ATP5ME, ATP5MF, ATP5MG, ATP5MK, ATP5PB, ATP5PD, ATP5PF, ATP5PO, ATRN, ATXN2, ATXN2L, ATXN7L3B, AURKA, BAG2, BANF1, BAZ1B, BCAP31, BCAS2, BCLAF1, BLM, BMI1, BMS1, BOLA1, BOLA2, BOP1, BPNT1, BRD2, BRD3, BRD4, BRD9, BRIX1, BRSK2, BSG, BTF3, BTF3L4, BUB3, BUD13, BUD31, BYSL, C11orf58, C11orf98, C12orf43, C15orf40, C18orf21, C19orf53, C1QBP, C1orf35, C8orf33, C9orf85, CAAP1, CACTIN, CACYBP, CAD, CALML5, CALU, CANX, CAPRIN1, CAPZA1, CAPZA2, CAPZB, CARD9, CARHSP1, CARM1, CASP14, CASP2, CAT, CBR1, CBX1, CBX3, CBX5, CCAR2, CCDC12, CCDC124, CCDC127, CCDC13, CCDC137, CCDC47, CCDC50, CCDC59, CCDC86, CCT2, CCT3, CCT4, CCT5, CCT6A, CCT7, CCT8, CDC20, CDC42SE1, CDC5L, CDK1, CDK2, CDK5, CDK5RAP2, CDK9, CDKAL1, CDSN, CEBPZ, CENPV, CETN2, CFL1, CGGBP1, CHCHD1, CHCHD3, CHD4, CHD9, CHEK1, CHERP, CHID1, CHLSN, CHMP1A, CHMP2B, CHST11, CHTOP, CIAPIN1, CIRBP, CIRSR, CKAP4, CKAP5, CKB, CKS1B, CLINT1, CLK3, CLN6, CLPB, CLPX, CMAS, CMC1, CNBP, CNEP1R1, CNIH4, CNN2, CNN3, COA5, COIL, COPA, COPB1, COPB2, CORO1C, COX17, COX4I1, COX5A, COX5B, COX6A1, COX6B1, COX6C, COX7A2, COX7C, COXFA4, CPSF1, CPSF6, CPSF7, CRAT, CRIPT, CRKL, CSE1L, CSK, CSNK1A1, CSNK1D, CSNK1E, CSNK1G3, CSNK2A1, CSNK2A2, CSNK2B, CSRP2, CSTB, CTCF, CTNNA1, CTNND1, CTPS1, CTSB, CTTN, CWC15, CWC22, CWC25, CWC27, CWF19L2, CYB5B, CYC1, CYCS, CYFIP1, CYP2C19, DAP, DAP3, DARS1, DAZAP1, DCAF13, DCD, DCTPP1, DCUN1D5, DDOST, DDRGK1, DDX1, DDX10, DDX17, DDX18, DDX21, DDX23, DDX24, DDX27, DDX28, DDX31, DDX3X, DDX41, DDX46, DDX47, DDX49, DDX5, DDX50, DDX51, DDX52, DDX54, DDX55, DDX56, DDX6, DECR2, DEK, DENR, DHX15, DHX16, DHX30, DHX33, DHX36, DHX37, DHX57, DHX8, DHX9, DIAPH3, DIMT1, DIS3, DKC1, DLD, DNAAF2, DNAJA1, DNAJA2, DNAJA3, DNAJC10, DNAJC2, DNAJC3, DNAJC7, DNAJC8, DNAJC9, DNMT1, DPM1, DR1, DRAP1, DRG1, DSC1, DSC3, DSG1, DSP, DSTN, DTD1, DUT, DYNC1H1, DYNLL1, EBNA1BP2, ECI2, EDF1, EEF1A1, EEF1B2, EEF1D, EEF1G, EEF2, EEFSEC, EFTUD2, EGLN1, EIF1, EIF1AD, EIF1AX, EIF1B, EIF2A, EIF2AK2, EIF2D, EIF2S1, EIF2S2, EIF2S3, EIF3A, EIF3B, EIF3D, EIF3E, EIF3F, EIF3G, EIF3H, EIF3I, EIF3K, EIF3L, EIF4A1, EIF4A3, EIF4B, EIF4E2, EIF4EBP1, EIF4G1, EIF4H, EIF5, EIF5A, EIF5B, EIF6, ELAVL1, ELOA, ELOB, ELOC, ELOF1, EMC2, EMD, EMG1, ENO1, ENTR1, ENY2, EPRS1, ERH, ERLIN2, ERP29, ERVFC1, ESF1, EWSR1, EXOSC1, EXOSC10, EXOSC2, EXOSC3, EXOSC4, EXOSC5, EXOSC6, EXOSC7, EXOSC8, EXOSC9, EZR, FABP5, FAHD1, FAM133B, FAM162A, FAM168B, FAM32A, FAM50A, FAM76A, FAM76B, FARSA, FARSB, FASN, FAU, FBL, FBLL1, FBXO22, FBXO5, FCF1, FEN1, FERMT2, FHL1, FIP1L1, FKBP15, FKBP1A, FKBP2, FKBP3, FKBP4, FLNA, FLNB, FLOT1, FMR1, FN3KRP, FRA10AC1, FRG1, FRMD4A, FRMPD3, FSAF1, FTSJ3, FUBP1, FUBP3, FUS, FXR1, FXR2, G3BP1, G3BP2, GABARAP, GADD45GIP1, GANAB, GANC, GAPDH, GAPDHS, GAR1, GART, GCAT, GCLM, GFER, GGCT, GIGYF2, GLG1, GLOD4, GLRX, GLRX3, GLRX5, GLYR1, GMDS, GMPS, GNB1L, GNL1, GNL2, GNL3, GNL3L, GNPNAT1, GPATCH4, GPC4, GPX4, GRAMD1C, GRB10, GRB2, GRN, GRPEL1, GRSF1, GRWD1, GSK3B, GSPT1, GTF2B, GTF2F1, GTF2F2, GTF2I, GTF3C1, GTF3C4, GTPBP1, GTPBP4, GTPBP6, GTPBP8, H1-0, H1-10, H1-2, H1-3, H1-4, H2AX, H3-3A, H4C9, HADHA, HADHB, HAGH, HBS1L, HCFC1, HDGF, HDHD3, HELLS, HEXIM1, HIGD1A, HIGD2A, HMCES, HMGA1, HMGA2, HMGB1, HMGB2, HMGB3, HMGN1, HMGN2, HMGN3, HMGN4, HNRNPA0, HNRNPA1, HNRNPA2B1, HNRNPA3, HNRNPAB, HNRNPC, HNRNPD, HNRNPDL, HNRNPF, HNRNPH1, HNRNPH2, HNRNPH3, HNRNPK, HNRNPL, HNRNPLL, HNRNPM, HNRNPR, HNRNPU, HNRNPUL1, HNRNPUL2, HOOK2, HOXA5, HP1BP3, HPF1, HPRT1, HRH4, HSD17B10, HSD17B12, HSD17B4, HSP90AA1, HSP90AB1, HSP90B1, HSPA14, HSPA4, HSPA4L, HSPA5, HSPA8, HSPA9, HSPB1, HSPBP1, HSPD1, HSPE1, HSPH1, HTD2, HUWE1, HYPK, IARS1, IBA57, IDH3B, IFRD1, IFT74, IGF2BP1, IGF2BP2, IGF2BP3, IK, ILF2, ILF3, ILKAP, IMMT, IMP3, IMP4, IMPDH2, ING1, INO80, IPO5, IPO7, IQGAP1, IRF2BP2, IRF2BPL, IRS4, ISCA2, ISCU, ISG20L2, ISOC2, ITPK1, JPT2, JUP, KAT8, KATNAL2, KHDRBS1, KHSRP, KIF15, KIF20B, KIF22, KIF2A, KIF2C, KIF3B, KIF5B, KIFC1, KLHDC4, KLHL1, KNOP1, KPLCE, KPNA2, KPNB1, KPRP, KRI1, KRR1, KRT1, KRT9, LACTB, LAMP1, LAMTOR4, LANCL1, LANCL2, LARP1, LARP7, LAS1L, LBR, LCN1, LDHB, LEMD2, LIG3, LIN28B, LIN7C, LLPH, LMAN1, LMNA, LMNB1, LMNB2, LRPAP1, LRPPRC, LRRC40, LRRC47, LRRC59, LSM12, LSM14A, LTV1, LUC7L, LUC7L2, LUC7L3, LUZP1, LYAR, LYPLA2, LYZ, MACROD1, MACROH2A1, MACROH2A2, MANF, MAP4, MAP4K4, MAP7D1, MAP7D2, MAPK1IP1L, MAPRE2, MAPT, MARCKSL1, MARK3, MAT2A, MATR3, MAZ, MCCC1, MCCC2, MCM2, MCM3, MCM4, MCM5, MCM6, MCM7, MCMBP, MCRIP1, MCTS1, MDC1, MDH2, MDK, MEN1, MESD, METAP1, METAP2, METTL15, METTL2B, MFAP1, MGST3, MICU2, MIEF1, MIF, MIS18A, MKI67, MMGT1, MOGS, MORF4L1, MORF4L2, MOV10, MPG, MPHOSPH10, MPP1, MRM2, MRM3, MRNIP, MRPL1, MRPL11, MRPL12, MRPL14, MRPL16, MRPL23, MRPL24, MRPL32, MRPL39, MRPL40, MRPL41, MRPL46, MRPL47, MRPL48, MRPL54, MRPL58, MRPS11, MRPS12, MRPS14, MRPS15, MRPS16, MRPS17, MRPS18B, MRPS18C, MRPS21, MRPS22, MRPS23, MRPS25, MRPS26, MRPS27, MRPS28, MRPS31, MRPS34, MRPS35, MRPS7, MRPS9, MRRF, MRTO4, MSI2, MSL1, MSL2, MSL3, MSN, MSRB2, MT-ATP6, MT-CO2, MT1X, MTDH, MTG1, MTHFD1, MTHFD1L, MTHFD2, MTIF2, MTIF3, MTPAP, MTPN, MTRES1, MTREX, MTRFR, MYBBP1A, MYEF2, MYH10, MYH14, MYH9, MYL6, NAA10, NAA15, NAA25, NAA40, NAA50, NANS, NAP1L1, NARF, NARS1, NAT10, NATD1, NBDY, NCBP1, NCCRP1, NCOA4, NCR2, NDUFA13, NDUFA8, NDUFA9, NDUFB10, NDUFS1, NDUFS5, NDUFS6, NEDD8, NEMF, NFU1, NGDN, NHERF2, NHP2, NIFK, NIP7, NIPBL, NIPSNAP1, NIPSNAP2, NKAP, NKAPD1, NKRF, NMT1, NOB1, NOC2L, NOC3L, NOC4L, NOL10, NOL11, NOL6, NOL7, NOL8, NOL9, NOLC1, NOM1, NONO, NOP10, NOP14, NOP16, NOP2, NOP53, NOP56, NOP58, NOSIP, NPM1, NPM3, NSA2, NSD2, NSF, NSRP1, NSUN2, NSUN3, NSUN5, NT5DC2, NTHL1, NTMT1, NTPCR, NUBP1, NUBP2, NUCKS1, NUCLEOLIN, NUDCD2, NUDT16L1, NUDT21, NUFIP2, NUMA1, NUMB, NUP153, NUP155, NUP93, NUSAP1, OIP5, OMA1, OSBPL8, OTUD6B, OXA1L, P4HB, PA2G4, PABPC1, PABPC4, PABPN1, PAICS, PAK1IP1, PALLD, PARK7, PARP1, PARS2, PARVG, PBDC1, PBRM1, PC, PCBP1, PCBP2, PCBP3, PCCA, PCCB, PCDHAC1, PCDHB2, PCMT1, PDAP1, PDCD11, PDCD2L, PDCD6, PDCD6IP, PDE12, PDF, PDHA1, PDHB, PDIA3, PDIA4, PDIA5, PDIA6, PDK3, PEF1, PELO, PELP1, PES1, PET100, PFDN2, PFKL, PFKM, PFKP, PFN1, PFN2, PGAM1, PGAM5, PGK1, PGLS, PGP, PGRMC1, PHB1, PHB2, PHF3, PHF5A, PHF6, PHGDH, PIK3C2A, PIN1, PIN4, PINX1, PIP4K2C, PISD, PITHD1, PKM, PKP1, PLEC, PLK1, PLPBP, PLRG1, PLS3, PNN, PNO1, POLD3, POLDIP3, POLR1A, POLR1C, POLR1D, POLR1E, POLR1F, POLR1G, POLR2A, POLR2E, POLR2H, POLR2L, POLR3C, POLR3D, POLR3H, POLR3K, POLRMT, POP1, POP4, POR, PPA1, PPAN, PPIA, PPIB, PPIF, PPIG, PPIH, PPIL1, PPIL2, PPIL4, PPP1CB, PPP1CC, PPP2R1A, PPP3CA, PPP3R1, PQBP1, PRC1, PRDX1, PRDX2, PRDX3, PRDX6, PRKCSH, PRKDC, PRKRIP1, PRMT1, PRMT5, PRP4K, PRPF19, PRPF38A, PRPF38B, PRPF40A, PRPF6, PRPF8, PRPS1, PRPSAP2, PRRC2A, PRRC2B, PRRC2C, PRSS3, PSIP1, PSMA1, PSMA3, PSMA4, PSMA6, PSMB1, PSMB4, PSMB6, PSMC1, PSMC2, PSMC5, PSMC6, PSMD1, PSMD2, PSMD3, PSMD4, PSME3, PSMG1, PTBP1, PTCD3, PTPN11, PTPRK, PTRH1, PUF60, PUM3, PURA, PURB, PUS1, PWP1, PWP2, PYM1, R3HDM1, RAB21, RAB32, RACK1, RAD23B, RAE1, RALY, RAN, RANBP1, RAP1GDS1, RARS1, RAVER1, RAVER2, RBBP4, RBBP6, RBIS, RBM10, RBM14, RBM15, RBM17, RBM19, RBM22, RBM25, RBM26, RBM27, RBM28, RBM3, RBM33, RBM34, RBM39, RBM4, RBM42, RBM4B, RBM8A, RBMX, RBMX2, RBX1, RCC1, RCC2, RCL1, RCN2, RDX, RECQL, REPIN1, REXO4, RFC1, RFC2, RFC3, RFC4, RFC5, RGS10, RGS9, RIOK1, RIOK2, RIOX2, RLIG1, RMP64, RNF138, RNF2, RNF220, RNF25, RNPS1, ROGDI, RP9, RPA1, RPF2, RPL10, RPL10A, RPL11, RPL12, RPL13, RPL13A, RPL14, RPL15, RPL17, RPL18, RPL18A, RPL19, RPL21, RPL22, RPL22L1, RPL23, RPL23A, RPL24, RPL26, RPL26L1, RPL27, RPL27A, RPL28, RPL29, RPL3, RPL30, RPL31, RPL32, RPL34, RPL35, RPL35A, RPL36, RPL36A, RPL36AL, RPL37, RPL37A, RPL38, RPL4, RPL5, RPL6, RPL7, RPL7A, RPL7L1, RPL8, RPL9, RPLP0, RPLP1, RPLP2, RPN1, RPN2, RPP30, RPS10, RPS11, RPS12, RPS13, RPS14, RPS15, RPS15A, RPS16, RPS17, RPS18, RPS19, RPS19BP1, RPS2, RPS20, RPS21, RPS23, RPS24, RPS25, RPS26, RPS27, RPS27A, RPS27L, RPS28, RPS29, RPS3, RPS3A, RPS4X, RPS5, RPS6, RPS7, RPS8, RPS9, RPSA, RPUSD3, RRBP1, RRM1, RRP1, RRP12, RRP15, RRP1B, RRP7A, RRP8, RRS1, RSBN1L, RSL1D1, RSRC1, RSRC2, RTCB, RTF1, RTF2, RTN2, RTRAF, RUVBL1, RUVBL2, RWDD2B, S100A13, SAFB, SAP18, SARNP, SART1, SBDS, SBSN, SCAF1, SCAF4, SCNM1, SDAD1, SDE2, SDHA, SDHB, SEC13, SEC31A, SEC61A1, SEC61B, SEC63, SELENOH, SELENOK, SELENOM, SENP1, SENP2, SENP3, SEPTIN11, SEPTIN2, SEPTIN7, SEPTIN9, SERBP1, SERF2, SERPINB12, SERPINH1, SET, SETD3, SF1, SF3A1, SF3A2, SF3B1, SF3B2, SF3B3, SF3B5, SF3B6, SFPQ, SFSWAP, SHB, SHOC2, SKP1, SLC16A1, SLC1A5, SLC25A1, SLC25A11, SLC25A22, SLC25A3, SLC25A40, SLC25A5, SLC25A6, SLC27A2, SLC3A2, SLC7A5, SLTM, SLX9, SMAP1, SMARCA5, SMC1A, SMC2, SMC3, SMC4, SMNDC1, SMTN, SMU1, SNAP29, SNRNP200, SNRNP27, SNRNP40, SNRNP70, SNRPA, SNRPA1, SNRPB2, SNRPC, SNRPD1, SNRPD2, SNRPD3, SNRPE, SNRPF, SNU13, SNW1, SOAT1, SOD1, SON, SOS1, SPACA9, SPATS2, SPATS2L, SPOUT1, SPRYD7, SPTY2D1, SREK1, SREK1IP1, SRI, SRP14, SRP19, SRP54, SRP68, SRP72, SRP9, SRPK1, SRPRB, SRRM1, SRRM2, SRRT, SRSF1, SRSF10, SRSF11, SRSF2, SRSF3, SRSF4, SRSF5, SRSF6, SRSF7, SRSF9, SSB, SSBP1, SSR3, SSR4, SSRP1, STAU1, STEEP1, STRAP, STRBP, STT3A, SUB1, SUCLG1, SUGP2, SUGT1, SUMO2, SUPT16H, SURF6, SYNCRIP, SYNE1, TACO1, TAF10, TAF2, TAGLN2, TARDBP, TBC1D10B, TBCA, TBL2, TBL3, TBR1, TCEA1, TCEA2, TCEAL4, TCEAL8, TCEANC2, TCERG1, TCOF1, TCP1, TECR, TECRL, TENT4B, TEX10, TEX15, TEX30, TFAM, TFB1M, TFDP1, TFG, THOC2, THOC3, THRAP3, THYN1, TIGAR, TIMM10, TIMM13, TIMM44, TIMM50, TIMM8A, TIMM8B, TMA16, TMA7, TMED10, TMED9, TMEM128, TMEM33, TMEM43, TMPO, TNPO1, TOE1, TOMM20, TOMM22, TOMM34, TOMM40, TOMM6, TOP1, TOP2A, TP53, TPI1, TPR, TPT1, TPX2, TRA2A, TRA2B, TRAF3IP2, TRIM28, TRIP12, TRIP6, TRIR, TRMT10C, TRMT112, TRMT1L, TSLIG3B, TSPYL1, TSR1, TTC4, TTF1, TTN, TUBA1C, TUBB, TUBB2B, TUBB4B, TUBB6, TUBB8, TUBG1, TUFM, TXN, TXNDC12, TXNDC17, TXNDC5, TXNL1, U2AF2, U2SURP, UBA1, UBA52, UBAP2L, UBE2L3, UBE2M, UBE2S, UBL5, UBTF, UCK2, UPF1, UPF3B, UQCR10, UQCRB, UQCRC1, UQCRC2, UQCRH, UQCRQ, URB1, URB2, USP16, USP39, UTP11, UTP14A, UTP18, VAPA, VAPB, VBP1, VCP, VDAC1, VDAC2, VDAC3, VGLL4, VIM, VPS35, VPS4A, VRK1, VRK3, VTI1B, WASHC2A, WASHC3, WASHC4, WASHC5, WBP11, WDR1, WDR12, WDR18, WDR3, WDR33, WDR36, WDR43, WDR45B, WDR46, WDR5, WDR6, WDR77, XPA, XPC, XPO1, XRCC5, XRCC6, XRN2, YARS1, YBX1, YBX3, YLPM1, YME1L1, YRDC, YTHDC2, YTHDF2, YTHDF3, YWHAE, YWHAQ, YWHAZ, ZC3H15, ZC3HAV1, ZC3HAV1L, ZCCHC10, ZCCHC17, ZFR, ZMAT2, ZNF207, ZNF22, ZNF277, ZNF326, ZNF503, ZNF511, ZNF512, ZNF593, ZNF598, ZNF703, ZNF706, ZNF768, ZRANB2

Column: 3da7062c5a2b3cf461823749.xlsx-APMS_DDA_HighConfidence-Prey_Gene
Caption: had a severely reduced interaction with NADPH cytochrome P450 reductase (POR gene) (Figure 5A,B,D, **Table S2**)
Genes (83): ACLY, CALML5, COIL, COX6B1, DDX24, DDX50, DDX51, DDX55, DSG1, EIF4E2, EXOSC1, EXOSC2, EXOSC5, EXOSC6, EXOSC7, EXOSC8, EXOSC9, FASN, FKBP15, GIGYF2, JUP, KAT8, KNOP1, KRI1, LACTB, LAS1L, LEMD2, LMNA, LMNB2, MCM2, MCM6, MKI67, MRPS35, MRPS7, MRPS9, MSL1, MSL2, MTDH, MTREX, NOL10, NOL6, NOL8, NOP14, NSA2, NSD2, NUMA1, PELP1, POLR1G, POR, PRRC2C, PWP2, RAP1GDS1, RBM4, RFC1, RNF2, RPF2, RPL7L1, RRBP1, RRP7A, RRS1, SCAF1, SENP3, SEPTIN2, SEPTIN7, SLC27A2, SPTY2D1, SRPK1, SUGP2, TBL3, TFG, TRMT1L, TTF1, UQCRC1, UTP18, VRK3, WASHC4, WASHC5, WDR18, WDR3, ZC3HAV1, ZFR, ZNF512, ZNF598

Column: 3da7062c5a2b3cf461823749.xlsx-APMS_DDA_Quantitative-Prey_Gene
Caption: had a severely reduced interaction with NADPH cytochrome P450 reductase (POR gene) (Figure 5A,B,D, **Table S2**)
Genes (11): EIF4E2, FKBP15, GIGYF2, LMNB2, POR, RAP1GDS1, SLC27A2, UQCRC1, WASHC4, WASHC5, ZNF598
